Gene lists read by software from the paper's tables and supplementary files (Rummagene). Names were converted to human gene symbols, whatever the organism studied; row order is not kept.

Genes (78): ABCA1 ABCG8 ACOD1 ADTRP ALDH1A2 ANKDD1B APOB APOC1 APOC3 APOE BAZ1B BCL11B BUD13 CAD CEACAM16 CELSR2 CERT1 CETP CFAP44 DFFB DNAJC5G DPYSL2 EIF2B4 FADS1 FADS2 FNDC4 FRMD4A GALNT2 GCKR GPAM GRIN2B GTF3C2 HMGCR IFT172 IQGAP2 KCTD1 LCP1 LDLR LIPC LPL LZTS1 MAP4K5 MFHAS1 MLXIPL MPV17 MUSK MYRF NRBP1 NTHL1 PCIF1 PCSK7 POC5 POLK PPM1G PRODH PRODH2 RAPSN SIDT2 SIK3 SLC12A3 SLC24A4 SLC30A3 SLC4A1AP SLC5A6 SMARCA4 SNX17 SPATA31H1 SPC24 TAGLN TBL2 TENT4A TMEM132E TMEM258 TRIM54 ZNF335 ZNF423 ZNF512 ZPR1
Column: 41598_2021_85203_MOESM2_ESM.xlsx-Genes_100TopSNPs-Symbol
Caption: trait, we selected the 100 most significant SNPs with a p-value from 1.45e−110 to 5.1**2**  Supplementary File 2

Paper: PMC7952573
